Gene lists read by software from the paper's tables and supplementary files (Rummagene). Names were converted to human gene symbols, whatever the organism studied; row order is not kept.

Genes (350): TAGAP, PTGES3L-AARSD1, TMEM33, UBE2O, ARPC4-TTLL3, KIAA0930, INTS9, RIGI, MYC, POLH, ARFIP2, URGCP, WWTR1, DTX3L, ITGB1, ANXA1, ST6GAL1, ANAPC13, THAP11, LYSMD4, ZNF786, CXCR3, TCF3, EIF4E, WBP1L, PPP1R12C, SNRNP40, TTC7A, SLFN5, LRRFIP1, SERF1B, PIK3CG, ICE1, FBXW5, SLC41A3, EEF1AKMT1, IFI35, REV3L, SPPL2A, MAD2L1BP, CBY1, AP1S2, DAXX, ZNF324, MSL1, LIMS1, GNAI2, LRRC58, TRAM2, USP21, SERGEF, DENND4B, PPARD, NSD2, NAV1, AKR7A2, TYMP, NCOA5, GIMAP1-GIMAP5, GLG1, COA6, QTRT2, PATZ1, ZNHIT1, SETD6, ATXN2, MEPCE, B3GALT4, THRAP3, ATP2B1, IGSF8, TIMM8B, RNF170, SHFL, DFFA, VOPP1, COPB2, JPT2, PDIK1L, ZC2HC1A, MLLT11, ORMDL2, CDC42EP3, TCP11L1, GNAL, ACD, FHL3, KLF2, TBC1D4, MIF4GD, MGAT1, ZNF518B, KIF3A, USP22, TIFA, SLC35E3, FANCF, ZNF551, MARCKSL1, PRUNE1, GIMAP7, CASP6, CNTRL, MICALL1, PEX26, GALNT11, CDK2AP2, SFXN3, JADE2, SEPTIN11, SLC35A5, NSG1, AK2, KLF6, AIDA, DPY30, ARMC10, RMND1, CHCHD5, TTC9, CNPPD1, ACTR3B, TTC5, POGK, WASHC5, EEIG1, COQ10A, TUBA1B, ERG28, E4F1, TMEM107, RASSF7, CASP2, RAB10, ITGA4, CPSF2, DNAAF10, RNF113A, PHF23, HOPX, PSD4, PIGC, EXOG, TMEM64, SPOP, VPS35, BRK1, KDM1B, NT5DC1, SLC25A4, CKAP2, KIF5C, TRIM35, ATP2B4, TMCC1, EMP3, SLBP, AP4M1, NUP160, NUDT5, C2orf68, CDK9, EHD1, MIS18A, RNF130, CRIP1, RBX1, DBP, ZFYVE19, FOXN2, CRKL, ARSK, C16orf54, STX7, COG8, ZNRF2, MBOAT7, RRAGA, LRP10, DAPP1, CBX6, ING2, ZNHIT2, PHKB, FAM193B, AGFG2, SNX4, TRMT6, PRAG1, SNX27, PBXIP1, SLC35E2B, GIMAP4, USP5, CASP3, UXS1, SERPINB9, DDX41, C2CD5, WDR1, ACTN1, PDCD10, HSPBAP1, HDHD3, HINFP, DROSHA, CAP1, SIT1, FCMR, RSBN1L, C1orf56, YPEL1, TSPYL1, DDX28, USP32, MEF2A, FGFBP3, SLC46A3, CFLAR, RP9, BRD8, CDC25B, AQP3, TBCK, ZMIZ2, ABITRAM, B4GALT5, TBC1D14, RITA1, TNFRSF25, SOAT1, PEX11B, RANGRF, CBLL1, ALDH9A1, TMBIM6, DNLZ, KRAS, TADA1, POLA2, PCSK1N, NAP1L4, APLF, MCM7, ACVR1C, BTN2A1, NFE2L3, ZNF780B, CLMP, CDK5R1, ABCC6, LYPLAL1, TAGLN2, DYNC1I2, MSH2, YIPF4, TPCN1, LBH, MED25, RRAGC, TMEM71, CCNDBP1, ING4, TREX2, ING1, MAP3K14, WDR46, CBR1, AAGAB, GON7, SLC22A5, POU2F2, CBX7, ZNF91, PCNX4, MBD1, SQLE, ZEB2, ZBTB48, BUB3, STARD3, EZR, ZBTB7B, ALG10B, SFT2D1, YPEL3, PPME1, ACYP1, ACTL6A, DICER1, JAGN1, PPP2R5B, POLR3K, CAMTA2, ZNF85, PPP5C, RESF1, AZI2, ADGRE5, SLC38A12, RHOB, SAMD9, GTF2H5, HLA-DPB1, ZSWIM9, KIAA0040, MORC4, IER2, SESN1, GEMIN6, SYNJ2BP-COX16, PRMT2, VCP, ZNF33A, RNF31, ACOX1, AP1G2, ALKBH1, ZSWIM6, SDHAF1, CD82, CRIP2, ERCC6L2, CYFIP1, LRRC8A, MID1IP1, PRMT6, H6PD, RRP36, DDX23, RLIG1, RIN3, CCDC34, SP1, MAT2B, DCTN5, MITD1, MED11, MARCHF7, ZNF583, ZFP36L1, ABCD2, CCDC174, HNRNPF, CD27, CHD4, ARL6IP5, AHNAK, INTS6L, AP5B1
Column: mmc2.xlsx-CNS-h_signature-up
Caption: as encephalitogenic genes, such as PIK3CG, KRAS, SOCS3, and TOB1 (Figures 4C and 4D; **Table S1**)  Table S1. Differentially expressed genes and marker gene sets, related to Figures 3, 4, 5, 6, and 7This table includes the following sheets: ‘DEG_MS1-MS1nat’ (contains all differentially expressed genes with an unadjusted p value ≤ 0.05 between untreated and natalizumab-treated time points for cohort MS1; the column ‘cluster_names’ indicates the tested cell type cluster), ‘CNS-h signature’ (the gene signature referred to in Figures 4 and 5), ‘DEG_T09-TCD4mem’ (differentially expressed genes between T09 cells and other CD4+ memory T cells), ‘T09 markers – CD4mem’ (extracted marker genes for T09 cells to distinguish them from other CD4+ memory T cells), ‘DEG_T09-allT’ (differentially expressed genes between T09 cells and all other T cells), ‘T09 markers – all T cells’ (extracted marker genes for T09 cells to distinguish them from all other T cells), ‘T09 markers – all PBMCs’ (extracted marker genes for T09 cells to distinguish them from all other cell types within PBMCs referred to in Figure 6), ‘Th1 signature’ / ‘Th2 signature’ / ‘Th17 signature’ / ‘Tfh signature’ / ‘Treg signature’ (T helper cell marker signatures used in Figure 7A), ‘DEG_MS1-HI1’ / ‘DEG_MS2-HI2′ / ‘DEG_MS3-HI3′ (contain all differentially expressed genes with an unadjusted p value ≤ 0.05 in cross-sectional comparisons between the indicated cohorts referred to in Figure S7; the column ‘cluster_names’ indicates the tested cell type cluster)

Genes (398): PLCB1, ZDHHC12, RHBDD1, CYP2R1, CNOT6L, IFITM2, CCNL1, TMEM167B, ENTREP2, GOSR2, CCR4, ATP11B, GOLGA8A, LANCL2, RNF125, SLC3A2, WASHC2A, IDS, ARRDC2, FURIN, IRS2, C5AR2, ADAM19, CYTIP, GTF2F1, SLC25A26, DIP2C, HMGA1, GABARAPL1, MTCP1, CHCHD6, ZBTB1, UTRN, PPP2R5C, RBPJ, TFRC, ZEB1, SPTY2D1, EIF5A, EIF4G1, COX7A2, CNOT2, OS9, REEP3, DDX27, TCEAL4, USP36, ZFAND5, DHRS3, CHI3L2, PRRC2B, G3BP2, LRIG1, OGDH, CHCHD10, ATP6V0A2, SLAIN2, NOLC1, SAMSN1, SAMD4B, FKBP1C, MYBL1, SMIM19, SCPEP1, ABI1, DNAJC4, PRRC2C, HDHD5, PHIP, H2AJ, CMIP, ETS2, SSR4, SIRAL2, RHOH, NPM1, CD7, DENND1C, NUP35, CDK17, VWA8, SH3BGRL, RAPGEF1, FAAH2, SLC39A6, SCNM1, SLC2A14, HNRNPL, WDR26, SYTL2, TRUB1, PXN, GPR132, NDUFA6, MTERF2, KCNAB1, MSN, SLC2A3, PSTK, THUMPD2, METTL17, LYRM4, IQCE, NELL2, LY6E, ZNF281, CHCHD2, MTHFD2, PDPR, HBB, UNK, SRGN, CWF19L1, NXT1, NPC2, PUSL1, FOSL2, MAP3K8, CS, IGF1R, CHST11, TNFAIP3, PSMD7, DHX36, ANKRD37, POLR2A, MFF, ZBTB49, AP3M2, MED12, GNLY, TANC2, PRRC2A, MYLIP, MIDN, ARSG, PPP1CB, CIRBP, WIPF1, TSPYL2, RGPD5, CLPP, ZNF182, SERTAD1, NDUFA13, AAK1, BACH2, TOB1, RABAC1, FBXO4, PDE3B, CREBBP, DNAJB1, ACBD5, PHF20, PIGQ, MIB2, INPP5D, SMN1, LRRC37B, SMN2, CSRNP1, ABHD10, ZBTB11, SOCS1, PTPN22, SEC14L1, PALS1, MIA2, ARL17B, CCT2, SLC23A2, UQCRH, NOMO1, KANSL3, CES4A, TMEM259, GSPT1, MMD, CEP57, PMAIP1, RBM15, PIK3R1, RGS2, ATOSA, RCN2, SAMD8, ZFP36L2, SOCS3, AXIN2, EML4, CHD6, DUSP5, IRAK1, COX8A, TBC1D32, RMC1, ARID5B, CHD2, MATK, DPP4, IFT22, THUMPD3, CSNK2B, MYDGF, NAP1L5, TTN, SRM, NFKBIZ, AREG, RAP2C, PRNP, STEEP1, XPA, ATG2A, GGT7, PIGT, BUD31, RELB, CAPG, SAAL1, AREL1, JUNB, TMEM127, NUDT21, AKAP17A, SF3A1, PRKCSH, LMAN1, SPNS3, LARP1, SIDT2, ZCCHC4, DHDDS, AHI1, RGPD8, CEP120, ATP7A, PDCL3, HERPUD2, CCND2, MORN3, RGS1, IFITM3, NMB, ZPR1, RNMT, PET100, BORCS5, PRKD3, PLAC8, DDIT4, CTSH, JUN, TNFRSF4, HIF1A, ZBTB10, MARCHF8, MICB, ERN1, ANGEL2, SIK1, REC8, POLR1F, RREB1, SCLT1, DHX57, ALG13, POLR2K, TRIM33, PLCB2, PDE4D, NUBPL, LEMD3, PRMT1, HSPA5, ERCC1, DUSP16, MT1F, EFHD2, STK4, BCL3, SPON2, SNRPF, CREM, NFXL1, SUSD4, TBC1D15, SIGIRR, TBP, NCR3, UROS, TIPARP, IARS1, NR4A2, ETFDH, FUS, HBA2, ARID5A, VPS37B, CBLB, ATXN7, PTGER4, PRDX6, GOLGA8B, GRPEL1, DRG2, RNF19A, ABCG1, ZBTB37, FOXN3, SLA2, NRAS, UBALD2, LCP1, MEMO1, EMB, BCL2L14, CD69, MAN2B1, GADD45G, LMNA, FYTTD1, SRRM1, CSRNP2, POLR3E, STK17B, HAUS6, MPHOSPH9, RASAL2, SCAF11, VCPIP1, STK11, ZNF331, PSME4, CRYBG1, SUGP2, SLC38A1, SYAP1, CDIN1, MACROD2, SCAMP4, BRD1, C1QBP, RIC3, SNRPE, CEMIP2, RUNX3, ARSA, LRRFIP2, CTSW, KPNA4, SH3D19, CXCR4, CTBS, PPP2R2B, RNF157, RBM33, PIKFYVE, CCNH, LLPH, TLR1, MPZL3, FUBP1, ANKRD11, DDTL, TOP1MT, CR1, GABPB1, DTNB, S100A9, CFAP68, ZNF512, MAGT1, FRY, C1D, TXNDC12, H4C12, ZBTB40, IL2RB, UQCRC2, BOLA3, AFG3L2, SEC61G, PDE4B, LGALS3BP, RPF1, IBA57, MAGOHB, TSHZ1, PAG1, ZNF777, NAMPT, TRAPPC9, RBMS2, PHF11, GCOM1, SMCHD1
Column: mmc2.xlsx-CNS-h_signature-down

Genes (51): ERN1, AURKAIP1, DUSP2, SESN1, POLR1F, EEF1B2, CLIC3, PLEKHA7, PLCB1, PPP2R2B, PLEKHO1, CTSZ, ABCB1, SLC43A2, TPPP3, WASF3, NINJ1, MYBL1, ID2, ITGA4, XCL1, MAPRE2, AQP3, AQP9, SYTL2, TPT1, DUSP1, TMEM156, CEBPD, BAIAP2L1, LIMS1, ZFP36L1, TIMP1, MAF, GRN, CCL5, MATK, HOPX, USP10, ZBTB16, TXNRD1, REL, PTGDR, KLRB1, KCTD12, LYAR, KLRG1, GPR65, NCR3, PDE4D, CCR1
Column: mmc2.xlsx-T09_markers_-_CD4mem-up

Genes (1898): GIMAP6, PAFAH2, NOG, RTTN, BRCA2, RETREG3, FAM217B, BBS2, NAALADL1, SYAP1, ENG, FAM117A, ZNF600, NSD2, CD244, SPAG16, ZNF16, ALDH1A1, RFTN1, RGS9, NDRG2, CITED2, IL2RA, CD8A, ZMYND11, CCDC146, DMAC2L, TSLIG3B, ICOS, PCM1, SYT5, NEIL2, PEX14, ARID1B, ZRANB3, ADARB1, ANKRD36, ATAD5, SNRK, AK3, VPS13A, ATP8A1, ERP27, BRCA1, NOL9, HEATR6, MTX3, ZCRB1, SMC6, ABCD4, FSAF1, YBX3, FYB1, GOLGB1, CCDC34, SEPTIN11, TENM1, MARCHF2, S1PR1, DZIP3, PCSK5, LCOR, PLEKHA1, N4BP2L2, KLF9, BRAF, TESPA1, ZNF248, OSGEPL1, HSP90B1, ZNF707, CCDC77, BTG3, LILRA6, UCP2, PKM, WDR55, LEF1, APBA2, BOLA3, MLH3, EPOR, TBC1D4, ZNF518B, ZNF595, ZNF383, SETD5, NCOA4, ANKRD54, CENPL, GADD45B, TBCB, MAP4K1, SSBP2, SMIM8, SIDT1, CD247, WWOX, H2BC15, ING5, ZNF791, SRPRB, HLA-DRB1, PLEKHA5, AP4S1, HLCS, ZNF439, TUBA1B, APOBEC3C, RINL, MSMO1, NFAT5, PTCD2, CASP8AP2, DIS3L2, TSHZ1, BBS4, PCNA, CWC22, SPG7, SLC2A11, RP9, SMG6, WARS1, BST1, CBX5, ANAPC1, ESCO1, MTRFR, TNFSF10, GCC2, ATXN7L1, KBTBD3, GFOD1, TRAF3IP2, CREBZF, RAP2C, MDN1, ABRAXAS1, CD82, MARK4, IFI44L, IL2RB, APBB1, FCHSD1, AFF3, TNPO2, FEN1, FAM149B1, NPIPB13, RUNX2, EPN2, ZNF420, EXOG, PLEKHA6, PHIP, LSR, HACD3, HELQ, CEP95, CD79B, ZNF75A, HELB, ZNF568, BKGD, KCNA3, SLC5A6, HNRNPH1, PCMTD2, KIZ, STX7, SLC26A11, ITGAE, LEAP2, SMURF2, ZNF714, SLC30A7, BRF1, TENT5A, S100PBP, FOXK1, IGSF6, SNIP1, JADE2, LETM2, CSTF1, DDX3X, CLEC2D, SUMF2, TRIM23, LANCL1, H2AC6, RIC3, SLC16A4, GPR155, PPIE, ZNF160, RBSN, TRIM73, ZC3H8, ALDH6A1, ZKSCAN8, GPHRA, GIPC1, CD302, IFT38, TRAF3IP3, FERMT3, MAP1LC3A, CEP57L1, CCDC127, TIMM44, TMEM209, ZNF230, CTCF, MTR, FRYL, NR2C1, FAM222B, BTBD9, ZNF335, ARHGAP15, LUZP1, SOCS3, NEDD1, PPP1R10, SDF2L1, SUSD3, MID1IP1, RALGPS2, SETD4, SAMHD1, MOSPD1, TTC16, NEXN, TC2N, HOXB3, PHF1, DCAF4, PALM2AKAP2, HIVEP2, ARMC5, SMAGP, GNLY, MAP9, UBE2J1, BICDL1, SPAG1, VGLL4, ZC3HAV1, FGFBP2, CLSTN3, ATF7IP, HEG1, CLDND1, RAB27B, RFC5, TSGA10, FOSB, CYB5B, SLC37A3, TTC39B, THAP6, TECPR2, TRIM39, HS3ST3B1, TOPORS, EEA1, EVL, CD40LG, ARMH1, PDE6B, ACOT1, SIRPG, KLHDC4, EEF1AKMT1, SCML4, NOL11, POC1B, GALT, FCRL6, BNIP3, USP24, PLCL1, ZNF827, TCEA3, ZNF227, GGPS1, GALNT11, ADCY9, RAP1GDS1, DGKQ, ARGLU1, TRMT13, AGPAT4, CAD, MECP2, LMNA, F11R, ZNF573, FAM8A1, AP3M2, FAM169A, CCL4L2, CHURC1-FNTB, TMEM260, NKIRAS1, ADGRG1, BICD1, CLN5, TMEM106C, CD2AP, HIPK2, SGTB, ZFP14, GADD45A, TANGO6, ZNF875, LITAF, PBX4, TSC22D1, CEP126, SARAF, CLOCK, SREK1IP1, EIF4E, DYNLT2, CCR7, KLHDC2, IFT88, MMD, CRAMP1, GBP4, BIN1, FBXO33, SRSF7, SENP3, ATM, SERPINI1, ST3GAL2, RBM12B, FANCM, RBM34, ENTPD1, CDKN1C, PLXNA3, LMF1, IFI6, IGFBP7, GPHN, TRADD, NEIL1, RRM1, STK39, ARMH4, RDH14, TXNL4B, CHCHD6, SLC25A4, CRELD1, CD4, ANKRA2, JMJD7, LPAR6, RASSF1, CEP135, FBXW8, SQLE, NAPB, MPHOSPH9, IL13RA1, FOXRED1, PDCL, FBXL4, METTL17, FAM227B, RLIG1, SOX4, SLC38A2, RAD9A, USP21, RGPD2, OBI1, ZNF169, SHFL, ZEB2, ADAM10, ENO2, ZNHIT6, C5orf63, ZBP1, SLAMF6, METTL16, SERF1B, MORC2, CAMK2D, MT-CO1, GNB1L, PRDM2, FUT8, PLCG1, TXLNG, ZNF444, PIK3C2B, INVS, GBP3, IL21R, ASB1, CX3CR1, CEP162, ZNF34, TRMT10C, UNK, TMEM68, TXN, BEX4, RCAN3, ASB7, MTPAP, PTTG1, DLG1, CNOT6L, LTO1, FAM120C, PROSER3, RUBCN, CNTRL, AHR, B3GALNT2, MGA, CD93, ZNF182, LIX1L, SPATS2, FBXO22, GPR171, EHD1, YES1, SEC22B, LRIF1, GSPT2, LGALS1, MCM6, RFXAP, FADS3, ADGRE2, HSF2, CEP290, DNAJC27, C2orf68, MIDN, CFDP1, SWI5, NOP56, ZFAND5, CDK5RAP2, NAF1, STMN1, CASD1, RALGDS, ASAH1, DDIT4, GIMAP1, TLN1, SAMSN1, ASCC1, UHRF1, AAK1, RBM19, ARID2, NUP160, CDC23, ZNF117, AK9, APBA3, CTNNB1, TNRC6B, SUPT3H, ADAM19, ZNF529, TMCO6, RHOBTB3, AKAP7, BCL2A1, CSKMT, HOMER1, QTMAN, SLC44A2, PTCH2, ZNF431, VRK3, ARL13B, CSF3R, CD33, SPON2, ZFP36L2, LY6G5C, OGFRL1, FAM117B, PAPOLG, ATXN7, CAPG, FCGR3A, INO80D, MBTPS2, GNG7, LRIG2, IL12RB1, HIVEP3, SEMA4C, ZNF407, HARS2, RNF168, NIBAN1, TBC1D19, KLC4, GZMB, HAUS6, CENPM, GIMAP7, BPGM, NIFK, NHERF1, ZNF783, NCK2, LDLRAP1, CXCR4, RBM26, PPP1R3E, ALG14, SLC41A1, MYBBP1A, RRP1B, ARRDC5, LYST, CEP250, CEP89, SLA2, MBP, IBA57, TMEM187, TRMT11, TCOF1, CERS4, TNFRSF1A, CFAP20, TCF20, MED19, UQCC6, ITK, ZCCHC2, ACOT7, CXCR3, PLEKHG2, KNTC1, PHACTR4, LGALS3, PTCD3, S100A8, GBP1, SH3YL1, HELLS, NABP1, TIMM8A, SPDYE3, ZNF740, WWP1, PTGER4, MEX3C, TBC1D24, IFITM2, TAF9B, TTN, RIPOR2, HLTF, PSTK, ARHGEF12, RBM48, TTLL5, LRBA, PNPT1, COMMD3-BMI1, PARD6A, PPP1R16B, MIMS1, BBC3, TYMP, ZNF419, MIB2, NCOA3, UBA6, SYT11, CD55, CBLB, C1orf35, KLF12, SAMD9L, SLC35E3, DGKD, UBFD1, RBM43, ETAA1, DMTF1, MT2A, MIDEAS, FAM13A, CYLD, H2AC25, ABI2, NOP58, ZNF569, PWP2, REST, TMEM107, POMT1, RAD18, RCL1, MX1, C9, KANSL2, GOLGA3, TECPR1, POLR3D, ZFP90, AIG1, BRD8, HLA-DPB1, CTSW, PGAM5, DHRS3, TAF8, TCP11L2, RBL1, ATG9B, PUM3, ZNF611, CD300E, MTERF4, PDK1, PMS1, ORC5, RUVBL1, ZNF793, TMX4, ATF5, SNRPN, SELENOI, ZNF891, CHD3, CSGALNACT1, SFMBT2, KIF20B, THRA, UXS1, SF1, NRGN, PIGU, SRRT, LMBRD2, SHC1, ATN1, UGCG, GOLGA4, SPRTN, RGPD6, FBXO5, BTG2, HINFP, PIK3IP1, PLPP5, COQ7, FBXW4, CAND1, REV3L, FHL1, ZNF559, CYB5D1, TSC22D3, MPZL3, CD160, FBXO32, ARHGAP9, DIS3, CDKAL1, CDC42EP3, PPM1K, TMEM245, ZNF813, RNPC3, TRA2A, POLR1A, POU2F1, AHI1, LMAN1, BDH1, LIAS, IMMP2L, PNN, FBF1, PRR5L, SLC31A2, ATXN7L3B, KLHL24, MACF1, CLEC7A, CHMP2A, RPTOR, UPF3B, KLRD1, PSIP1, ST3GAL1, PIGN, RNF144A, NEK1, KPNA5, IFT122, ZNF273, GPATCH1, PPP6R3, ZBTB46, BATF, ATG2A, NCF2, PRMT9, MRE11, PM20D2, AKAP9, CEP85L, CDK6, ACTG1, CFD, GOLGA8B, CEBPZOS, RAD54L2, FBXO3, SYK, TTC38, BSDC1, CCDC25, COG6, KLRC4-KLRK1, TUT4, NARS2, NUFIP1, CCDC92, CDC34, FBXO44, SPEF2, EPM2A, GPATCH4, NUDCD3, RAB22A, AASDH, COX11, TXNDC5, ISYNA1, MAN1C1, GNL1, TASP1, MTURN, THOC3, SENP5, TMEM41A, MAGED2, XYLT2, STX2, TTC19, CD300C, PURA, ABCA5, TMSB10, BASP1, SLC25A30, CARNMT1, TLE3, SUPV3L1, ZC3H14, SLC35D1, ITM2C, PPP1R2, PTPRN2, GPR82, PCSK7, PCYT2, DBT, PRKCH, ZBTB20, MVD, PADI4, WDR74, HSPH1, TBX21, PSMA1, SLA, REEP3, ZBTB37, ZBTB40, SLC2A3, FOS, TSHZ2, LDLR, PCGF6, RAB11FIP1, SLC2A1, ALYREF, PDE4B, INTS6, NFATC2, NVL, TMEM263, USP20, MFAP1, SLC39A8, MSRB2, MCM4, APLP2, MFSD8, ZNF43, CD320, RAP2B, DGKA, RTKN2, MCEMP1, C10orf143, TSPAN3, ZSWIM9, SRP19, ZNF821, CORO2A, ITPKB, ZNF606, SEL1L3, MOSMO, MIS18BP1, NEU1, GCNT4, GSAP, ANKRD28, POC5, CROCC, CNPY4, CGRRF1, SRGAP1, TSLIG3A, FAM177A1, NAP1L4, DDX24, SELL, ADNP, CEP68, HEXD, RBAK-RBAKDN, AK5, KIF2A, HAUS8, ZC3H18, MSI2, PCNX1, ZNF224, TRDMT1, OGA, SENP2, WEE1, NCBP1, LRP2BP, LMTK2, ENTREP2, MIS12, SP4, SH3PXD2A, METTL15, PARP2, SSX2IP, TPST2, NRIP2, MPHOSPH10, RNF19A, STK17A, ACADSB, NIPAL3, MRFAP1L1, ZNF250, CCDC66, MARCHF1, PKNOX1, ZNF197, PAM, LY6E, TYW5, MCPH1, ANXA1, DNASE1, PIGL, MTSS1, PLEKHB1, NIBAN3, COA1, SIRAL2, PACS1, KIF21A, POLR3A, MAML2, CBX6, RNF113A, HERC5, DNAL1, TOB1, SYNE1, RIF1, MTERF1, EDEM1, ITGA5, CHI3L2, PIP4K2C, LPIN1, ZNF831, SEC22C, CENATAC, CDKN2D, TYSND1, SCAPER, TNFRSF4, STAMBPL1, TSPAN2, METTL3, ZKSCAN1, MPRIP, CENPS-CORT, FBXO45, USP47, ZNHIT2, NFATC3, SLC20A2, IQGAP2, BUB3, ZCCHC14, TRABD2A, CD5, KPNA6, ITGAV, PTPN22, TDRD3, NPRL3, CYCS, SHPRH, ZNF701, NUBPL, CTRL, PPME1, ULK3, ERAP2, AACS, ZNF397, BRI3, TSPYL4, DHX36, SCML1, TMEM140, SLC16A7, PUS10, ZNF331, GABARAPL1, SULT1A1, CERS5, CIITA, HSH2D, IFNGR1, RAD51B, ABCC10, KLHL27, ATRX, AKT3, SECISBP2, CRTAM, TOX, NUP107, TMEM161B, APOL2, OASL, STAT5B, CD79A, RAD52, ZNF426, PRXL2A, BAG4, AGL, ARHGAP10, SPTBN1, IFI44, WDR54, CD38, TTF1, CCDC14, STAT3, RASGRP1, PMAIP1, ACVR2A, HMGB2, ZRANB2, KIF16B, CD40, CRACR2A, ASXL1, DIABLO, C1orf162, LIN54, BCL6, EPB41, LDAH, SLFN5, IFIT2, STRIP1, PECAM1, DENND4C, NCAM1, CMC1, TP53INP1, ZNF101, STIM2, NUDT19, ZNF121, USP11, CEP295, DTWD2, CPAP, UMPS, MBD5, WDR53, BRD7, FBXO46, PDE5A, CD14, OSBPL10, TRMU, JMY, CD3G, PRMT7, FANCI, CWF19L2, PTPRA, AGK, NF2, DSTYK, OTUD3, POGZ, TMEM154, SEC24C, TIAM1, SCPEP1, ACAT1, TTPAL, PSMG4, RBBP5, AUH, SCAI, CCR4, HEXIM1, KIFAP3, SFXN1, CRYGS, DCAKD, ADGRE3, CCDC137, RPRD2, BIRC3, PPP2R5E, BCLAF3, WDR76, CTSL, ZNF451, NFE2, CRIM1, PEX1, IDNK, NAA15, LAMP2, KDM3A, PARD6B, B2M, CASTOR1, TNRC6C, CFL2, PER2, GPR180, EZH2, ABLIM1, FBLN5, ZNF345, PNISR, DCAF5, ANKRD36B, PDS5B, TRAPPC6B, GPRIN3, GDF11, CSNK2B, ADAMTS10, LRRC57, JADE1, ARRDC3, XKR6, FRA10AC1, HYCC2, RBL2, USF3, SWAP70, TRAT1, STN1, NUP88, RABL2B, ISG15, SLC16A10, ZNF107, ADAM28, USP46, VAMP1, FHIT, KANTR, ICA1L, HSPB1, CD47, CRIP2, PLIN5, ITGA6, NLRC5, LRRC23, DDX6, GDI1, PARP15, RBM38, UTP25, PARVB, PAAF1, NDUFAF4, CDC25B, EEIG1, HLA-DMB, CNOT9, CD27, MCM3, CRY1, IER2, SLFN12L, SELPLG, AVL9, NDUFB10, ZBTB1, CD8B, SLC4A7, OTULIN, ARK2N, NPRL2, AGFG2, VWA8, ZNF235, FBXO21, MLLT6, KMT5C, PUS7L, NEMP2, CD81, GTPBP3, SRSF1, ATG14, TCAF1, DNAJC11, TMEM204, FKBP5, MT1F, TULP4, UNG, SMYD4, ABHD17A, SC5D, SRFBP1, RASSF3, TSPYL2, F2R, TMEM168, CAPS, CNST, PBXIP1, PRKCA, SEC31B, CALCOCO1, ADAT2, TLR1, IGLL5, RRP8, ZNF44, TMEM116, ARID5B, TIGIT, ANKH, NAA16, RASGEF1B, ZNF266, MAPKAPK5, TYW3, CC2D1B, CCDC88A, LLGL2, RICTOR, ERO1B, PMS2, ABHD18, PSD4, PJA1, C1orf54, PDZD8, PPOX, SGK1, RSRP1, CCDC82, HMG20A, CYP20A1, CPNE2, IPO9, GOLGA8A, FUT7, BTD, OFD1, EPHB6, C1orf174, GAN, MRFAP1, NOL8, CYFIP2, ITGB3BP, ZNF37A, ANKS3, SERTAD1, ACYP1, ITGAL, ANXA2, PRAF2, GUCD1, CHST2, ANKRD12, TARBP1, USP53, TCAF2, TNRC6A, BTN3A2, PBDC1, PRXL2C, CYSLTR1, SLF1, LINS1, MAPDA, NKAP, BTN3A1, RGPD3, ACSF3, RAB39B, INSR, FAM153A, TEX10, ZBTB10, RNF115, ARHGEF9, CNOT3, GALM, MUTYH, RRBP1, CDAN1, PCBP4, LNPK, MFGE8, CENPT, ARHGEF40, MED23, KLHL36, HAGHL, RCN2, ACAD11, CCL4, ING2, RPUSD2, PTGDS, ZNF692, PARP14, DFFA, DPY19L4, MXI1, CEBPB, HEATR1, DAPP1, ZNF10, WHAMM, LAX1, CLSTN1, CYP51A1, HLA-DQB1, LRATD2, PGRMC2, SBNO1, IL32, AXIN2, CAPRIN2, ZNF7, GDPD5, VMP1, OXCT1, FLNB, SLC20A1, CDK17, EFCAB7, TMEM14A, DNAJA3, PLEKHA3, HNRNPU, CD69, DCXR, DOK2, UBE3D, DMXL2, KNOP1, CCP110, VPS37B, USP37, FOCAD, ZNF677, ARHGAP26, NUP214, NMT2, JUNB, ANKRD37, IFT74, DAAM1, GSDMB, TSPYL1, IGSF8, CACNB2, VNN2, THOC1, CMTR2, DNAJB1, SZT2, PTGR2, MMAA, ZNF789, HIF1A, RUFY2, POLG2, KATNAL1, PHLDA1, SINHCAF, FICD, CEP43, CTPS1, GPATCH2L, BCL11B, APOBEC3G, CCNDBP1, RALGAPA1, GLUL, ANO9, ITGB1, TMTC4, ZBTB14, RFLNB, PCED1B, GXYLT1, TRIM52, SERPINB9, TSPAN14, MTRF1, CD9, GABPB2, ZNF260, GFOD2, DENND2D, LY9, CSTPP1, PRC1, IFITM3, ANGPT2, GPR174, RGS18, TP53BP1, SERF1A, CEP120, RABGAP1L, RBM6, PPAN-P2RY11, EID2B, EED, ANKRD44, ZFAND4, MTERF3, SKA2, RASA2, MVK, MBTD1, PATL2, DYRK1A, TBL1XR1, DTNB, ANKRD23, CPLANE1, CD84, HPGD, MRTFB, PRDM15, RAB32, ATP2B4, DYRK2, C2orf69, ZNF468, ZNF708, KIAA1586, SFMBT1, GATAD2B, ZNF429, RIGI, RAP1GAP2, RHNO1, GSTO1, TUBD1, EIF5A2, TRIB1, OSBPL5, BACH1, MIGA2, MIGA1, STRBP, TMEM63A, APP, NKTR, NR4A2, DIP2A, TNFRSF13C, TAF3, CCDC200, RGCC, TMEM106B, LTBP4, IFIT3, CBX7, AK1, BRMS1L, C1orf21, RIC8B, RASA3, THEM4, LPCAT1, RIMKLB, ZNF675, POGLUT1, CRIPT, AOPEP, SETD1B, CD99, RASAL3, CCDC85C, DOCK10, KRI1, CLMB, PRMT2, STYX, ANKRD26, DGKE, ATXN1, TTF2, FOXP1, SMC4, CBX4, PHF7, GZMH, NFX1, FBXL8, FAN1, KCNMB3, MLLT3, TBC1D10C, MAGEH1, SLC39A10, EPHA4, GLMN, STAT1, ZNF286A, SLC40A1, GDAP1, PIAS2, KCTD7, H4C3, BAHD1, SLC15A4, TENT4B, RNF216, PDE3B, G3BP1, TRMT61B, F2RL2, PGGT1B, ARHGAP12, RECK, EYA3, MDM4, PECR, BTN3A3, FKRP, PRR7, HOOK2, NT5DC3, DGKH, APMAP, ST6GAL1, DCAF16, FANCF, WDR27, CCDC50, APOOL, TRUB1, SLC38A1, PATJ, KLHL9, ACTB, CCDC144A, SOD1, BEX3, LCLAT1, ACO1, TRAF2, ASTE1, ZNF84, IL24, IFNG, ATAD2, LGALS3BP, MSL2, STAM, STAT2, SPRYD7, IL3RA, SPRING1, SYNJ2, NTMT1, ANKZF1, USP42, CORO7-PAM16, CXXC5, ADGRE5, DTHD1, TEFM, KRABD4, ZNF493, ARID4B, RAB37, TMTC3, SLC30A6, DDB2, CEP78, TFPT, TUBGCP6, TRIM56, NOL4L, ZNF264, CSAD, LUC7L3, FBXL16, IKZF1, ZSCAN18, IL17RA, SFI1, NME1, PTPRJ, SH2D3A, RAB33B, DGCR8, CCDC91, PLXNC1, BCL7A, CYP2R1, S100A10, SEPTIN6, CFAP97, ZNF557, CSTA, FHIP2B, CD8B2, TUBGCP4, SPATA33, ZNF18, TRAF1, IRF3, LASP1NB, EPM2AIP1, ANK3, NELL2, MARCHF9, TARS3, TUBA4A, IL4R, SLC51A, CCDC152, FAM110A, ZNF430, SBK1, EDRF1, DCUN1D4, VIM, PWWP3A, TRANK1, SLC39A13, EEF2K, ZNF830, IL6ST, PGGHG, GEMIN5, ARHGAP18, ZNF596, LENG1, SPSB2, ABL2, LRCH3, PEX26, GPATCH8, TRPM7, FXYD7, RMND1, GMCL1, RSBN1, MSH2, CRTC3, HECA, GKAP1, TSEN54, MYO1C, NPAT, FHIP2A, SLC25A32, ARHGAP5, ARID4A, RRP15, PARP16, FZD3, GPM6B, DYNC2I1, ATOSA, KRR1, EXOC8, METTL2B, PDE7A, TSC1, TNFRSF10B, CSNK2A2, SPTAN1, ZNF680, ZCCHC7, CCNH, RGPD4, FOXO1, UBR1, IGF1R, HNRNPLL, SIRPA, XRRA1, CCNL1, TNFRSF1B, KAT7, HYLS1, TMEM220, RFWD3, ZSCAN25, SULT1B1, TUBGCP5, ZNF639, JAKMIP1, NSD1, TRMT44, KRIT1, GBP5, ZMAT1, MDFIC, RNASEH2B, ACBD4, PTPN7, MPPE1, METAP1D, GPHRB, GMNN, ZNF621, PYROXD2, CXorf65, CHORDC1, JCHAIN, THAP7, CCL3L1, B4GALT4, FBXL20, DDX52, PRF1, SPHK2, ZC3H10, NADK2, KLHL28, PHAX, S100A4, TMC6, SLC25A45, PSME4, TNFRSF14, APOBEC3A, PLEKHM3, NFIA, ZNF570, ALG9, ENOSF1, RPAP1, ERCC6L2, TRIM35, FCRL3, RNF125, SORL1, SLC9B2, CLK1, CTU2, GOLIM4, NOPCHAP1, ZNF180, SLC8B1, GBP2, ZNF91, ASF1A, HIP1R, BCL11A, GYPC, EPHX2, CNOT7, INTS13, EIF1AD, PRSS23, SLC2A4RG, RAD1, GGT7, CYB561D1, RHOF, HARBI1, ABHD17B, DBF4, SESN3, TAF1D, TLK1, NCAPD3, ACTN1, CLK4, CCSER2, RWDD1, CACUL1, OTUD7B, ZNF254, ANXA6, SACS, CCDC174, CHMP7, MTMR9, ABHD5, RAB2B, BCL9L, KIF21B, ORMDL3, CARD11, IRS2, ADAM17, AQR, RAPGEF6, IL6R, CLDN15, AEN, ZFYVE28, ID3, IFI27L1, TAF7, CDC37L1, JRK, P2RY10, MAGED1, ZNF483, RHOG, USP28, CD300A, MAPK13, LPP, PHC3, MARCKS, BRWD1, MYO1F, KLHDC7B, ZNF790, PABIR3, EME2, GALK2, SLC24A1, YPEL1, LNX2, BROX, PIK3R1, STRN3, LYRM7, AGO2, AGAP2, ZC3H12A, RGPD1, HDDC3, TM7SF2, POLN, SMARCA2, REV1, HERC6, LPCAT4, CRIP1, THADA, ESR2, NAT10, MCM3AP, TERF1, FLYWCH1, SAT1, POLE, TMEM120B, TTC14, CEP152, KLF10, TRAK2, CBFA2T2, EPG5, GPR18, CD46, SAMD9, GATA3, PAN3, LAMP1, SEC22A, ADD3, BCL2L11, ZNF276, ZNF354B, C2CD3, METTL14, HSD17B7, SERAC1, DPH5, CHD7, NUCLEOLIN, ZNF554, AREG, SMPD1, ERMARD, EIF2AK2, ACACB, GNB5, NR3C2, EDC3, ARID3A, POU2F2, ALMS1, NSRP1, CDIN1, GDPGP1, PITPNM2, ISG20, BACH2, FXN, PREPL, ITM2A, CYP4V2, HBS1L, ZNF83, CACNA1A, PLGRKT, ANTKMT, DDX60, TRAF5, CD151, L3MBTL3, EBP, PITPNC1, GSN, ZBTB35, PIM1, NKG7, ATG16L1, HPS4, PRPS2, ELK4, OGT, PCNT, PCNX4, RNF43, DRC2, RPGR, RADX, LRRC8A, MAD2L1, DSN1, ANKRD36C
Column: mmc2.xlsx-T09_markers_-_CD4mem-down

Genes (67): DUSP5, PPP1CB, PERP, TNFRSF4, TIMP1, SESN1, SOD2, PDE4D, ERN1, TPT1, DUSP16, ZC3H12D, FAM107B, TTC39C, ITGA4, GRN, USP10, INPP4B, FAS, PLEKHO1, TIFA, MYBL1, IER5, CD58, CDKN1A, TIPARP, IL15RA, CTSZ, TNFRSF25, DPP4, CDC14A, BORCS5, KCTD12, DUSP1, AMMECR1, RNASE2, CTSH, TRADD, SPOCK2, PTGER2, REL, TMEM156, KLRB1, ODF2L, CCDC167, LIMS1, TPPP3, PASK, CYB561, ZFP36L1, MAF, CARD19, KLF6, DUSP6, RORA, SLAMF1, IL7R, ADAM19, AQP9, AQP3, LTB, CD52, GPR183, PLEKHA7, SYNE2, TNFAIP3, GLRX
Column: mmc2.xlsx-T09_markers_-_all_T_cells-up

Paper: PMC7966680 (part 1 of 3)
